Paper: PMC5477513 (part 1 of 3)
Source: Rummagene, which extracts columns of genes from supplementary tables. Genes are given as human symbols even where the study used another organism, and not in the table's order.

Column: ncomms15290-s13.xlsx-Supplementary_Data_12-Unnamed_1
Caption: Supplementary Data 12Comparison of the expression of genes with and without SV
Genes (253): ABR, ACAA2, ACLY, ADAM22, ADAM23, ADAMTS6, ADCY8, ADK, AGBL1, ANK3, ANKS1B, ANO1, AOPEP, AP4E1, APP, ARB2A, ARID2, ARL15, ATG7, ATP9A, ATRNL1, AUTS2, BCAS3, BEND3, BRI3BP, C1R, CADM2, CADPS2, CALN1, CAMK1D, CBX3, CCDC32, CCDC60, CCDC7, CD44, CDH13, CDH18, CDK14, CDKN2A, CELF2, CENPM, CHODL, CKAP2, CLASP2, CLDN14, CLPB, CLTC, CNTLN, CNTN3, CNTN4, CNTN5, CNTN6, CNTNAP2, COMMD1, COX10, CSMD1, CSMD3, CTIF, CTNNA3, CTNND2, CUX1, DAB1, DCC, DDAH1, DIAPH3, DLG2, DLGAP1, DNAH9, DNAJB6, DOCK4, DPP10, EP300, EPHA6, EXOC4, EXT1, EYS, FAF1, FCHSD2, FHIT, FOXP1, FRMD4A, GABRB1, GABRG3, GALNT13, GAS7, GNA15, GOLGA6L10, GPC5, GPC6, GRIK2, GRIP1, GSG1L, GZMA, HERC2, HIRA, IMMP2L, ITGAV, KCNB2, KCNIP4, KCNMA1, KIF18A, KIF27, KLF12, KNTC1, KRT5, KRT6A, L3MBTL4, LARGE1, LHFPL6, LIN54, LINGO1, LINGO2, LMTK2, LPP, LRBA, LRP1B, LRP5, LRRC4C, LRRTM4, MACROD2, MAGI1, MAP2K3, MAP3K9, MBD5, MCF2L, MDGA2, MED12L, MLIP, MTAP, MTUS2, MUC16, MYH9, MYO3B, NAALADL2, NBEA, NCAM2, NCKAP5, NKAIN3, NLGN1, NPAS3, NRG1, NRG2, NTM, NUMB, ORC4, OSBPL1A, OSBPL8, P2RX1, PACRG, PAPPA2, PAPSS2, PARD3, PARD3B, PCDH15, PCDH9, PDE3A, PDE3B, PDE4D, PHACTR1, PKD2L1, PKHD1, PLAUR, PLCB1, PPARA, PPFIA1, PPP1R12A, PPP6R3, PRIM2, PRKCA, PRKDC, PRKG1, PRKN, PRTG, PTPRD, PTPRM, PTPRT, PXDNL, QTMAN, RAB11FIP3, RABEP2, RABGAP1L, RAD51B, RAD52, RALGAPA1, RALYL, RAP1GAP2, RB1, RBFOX1, RBL1, RIMS2, RIN2, RIPOR2, RNF135, ROCK1, RPTOR, RTN4, RYR1, SBNO2, SCFD1, SCNN1A, SDCCAG8, SDK1, SEMA5A, SET, SHANK2, SHISA6, SLC25A21, SLC39A11, SLC4A8, SLC9A9, SMARCC1, SMYD3, SNX30, SOX5, SOX6, SRP68, SSH2, TAOK3, TBC1D22A, TBCD, TCF12, THSD4, THSD7A, THSD7B, TLL2, TMEM132C, TMEM91, TNRC6B, TP63, TPCN2, TPRG1, TPTE2, TRAPPC9, TSHZ2, TTC28, UBAP1, UNC5D, UNC79, USH2A, USP32, VAT1, VMP1, VPS13B, WDPCP, WDR7, WDR70, WIPF2, WWOX, ZBTB20, ZNF236, ZNF254, ZNF429, ZNF804A

Column: ncomms15290-s12.xlsx-Supplementary_Data_11-Unnamed_2
Caption: Supplementary Data 11586 genes with CNVs in three squamous cell cancers
Genes (572): ABCF1, ABHD16B, ACAD8, ACTL6A, ACTN4, ADSS2, AGAP1, AHCTF1, AHI1, AIG1, AK9, AKAP7, ALG9, ALKBH4, ALKBH6, AMOTL1, ANKRA2, ANKRD6, ANO1, AP3M2, APC, ARFGAP1, ARGLU1, ARHGAP10, ARHGAP35, ARHGEF12, ARPC1A, ASB1, ASB6, ASIC3, ATF6B, ATM, ATOSA, ATP5MF, ATP5MG, ATP6V0E2, ATP9B, BAZ1A, BCAP29, BCKDHB, BCO2, BDKRB2, BDP1, BICRAL, BKGD, BOD1L1, BRAF, BRD9, BRF1, BRI3, BRMS1L, BTBD9, BTF3, BUD31, C1orf35, C3orf38, C4orf33, C6orf89, CAB39, CADM4, CAMK1G, CAMK2D, CCDC122, CCDC6, CCHCR1, CCND1, CCNH, CCNK, CCSAP, CCT2, CDK19, CDK5R2, CDKN2B, CEBPG, CENATAC, CEP170, CEP72, CERT1, CFAP157, CGGBP1, CHMP2B, CLCC1, CLN8, CLPTM1L, CNOT2, COG2, COL4A3, COL4A4, COMMD10, COMMD6, COX19, COX7C, CPSF4, CPSF6, CRKL, CRYL1, CSNK2B, CTDSP1, CTTN, CUL3, CUL5, CWC27, CYP27A1, DCAF17, DDAH2, DDX31, DDX6, DENND11, DES, DESI2, DHX16, DHX29, DIS3L2, DLAT, DMXL1, DNAAF5, DNLZ, DOCK9, DOLK, DOP1A, DPH7, DPM2, DTWD2, DUSP22, DYRK2, EAPP, EEF1B2, EFHD1, EGFL8, EGFR, EHMT2, EIF3B, ELF1, ELF2, ENDOD1, ENTR1, EPHB4, EPHB6, ESD, ETFDH, EXOSC2, FADD, FAM174A, FAM241A, FAM86B1, FAM8A1, FBXL17, FBXL3, FBXL5, FBXO24, FBXO9, FBXW7, FCHO2, FER, FIG4, FLVCR1, FOSB, FOXC1, FOXO3, FPGS, FXR1, FYRD1, GALNT2, GARRE1, GIN1, GINM1, GLE1, GLRX5, GMEB2, GNA12, GNL1, GORASP2, GPALPP1, GPATCH2, GPR137B, GPSM2, GSKIP, GSTK1, GTF2H4, GTF2H5, GTF3C4, GTF3C5, HACE1, HADH, HAT1, HAUS5, HBP1, HEATR1, HELZ2, HERC1, HINT3, HLA-C, HMBOX1, HNRNPU, HPN, HSD17B4, IBTK, IER5L, IFRD1, IMPG1, INO80D, INPP5E, INTS1, IPO9, IQCE, IRAK1BP1, JAG2, KATNBL1, KCNMB3, KCNRG, KCTD20, KCTD9, KGD4, KIF13B, KIF1A, KLC1, KLHDC10, KLHL12, KMT2A, KMT2C, KPNA3, KYAT1, LACC1, LAMTOR4, LANCL1, LANCL2, LARP1B, LENG8, LGALS4, LGALS8, LIN9, LMBRD1, LMO7, LNPEP, LPCAT1, LRRC8A, LRRFIP1, LRWD1, LSM2, LTO1, LYRM7, LYSMD3, MAD1L1, MAN1B1, MAPKAPK2, MARK1, MBIP, MBP, MCM7, MDC1, MED15, MED27, MEGF8, MEPCE, METTL14, METTL4, MFSD8, MIER3, MIPEP, MKLN1, MMUT, MOCS2, MPC1, MPHOSPH8, MRM2, MRPL36, MRPL47, MRPL55, MRPS12, MRPS18B, MRPS2, MTA1, MTIF3, MTMR7, MTMR9, MYCBP2, MYO6, MZF1, N4BP2L2, NAA16, NAPA, NAXD, NDUFA10, NDUFA9, NDUFAF2, NDUFB2, NDUFB5, NDUFC1, NDUFS1, NDUFS4, NDUFS6, NELFB, NELFE, NEU1, NEU4, NFKBIB, NKAPD1, NOAZFP, NR1H2, NRM, NSA2, NSMF, NTMT1, NTPCR, NUDT12, NUDT14, NUP107, NUP133, NUP188, NVL, NYAP1, OBSL1, ODF2, OLA1, PAN3, PARD3, PARP1, PARP4, PAXX, PCCA, PCM1, PDAP1, PDCL, PDGFA, PDLIM2, PGRMC2, PHF10, PHLPP1, PIAS1, PIGN, PJA2, PKN3, PLA2G12A, PMPCA, PNISR, PNPLA8, POLB, POLK, POLR2J, POP7, PPFIA1, PPIL6, PPP1R13B, PPP1R15A, PPP1R35, PPP1R3B, PPP2CB, PPP2R2A, PPP2R5C, PPP3CC, PPT2, PRKAG3, PRMT9, PRORP, PROSER3, PRPF6, PRR3, PRXL2B, PSMA6, PSMB7, PTCD1, PTGES2, PTGR3, PTRH1, PYCR2, QSOX2, RAB27B, RAB33B, RAB3IP, RABEPK, RAPGEF6, RBBP5, RBM42, RCBTB2, RDX, RELCH, REXO2, REXO4, RGL2, RHPN2, RNF144B, RPL34, RPS23, RPS25, RPS3A, RTEL1, RWDD1, SAP18, SARS2, SBK2, SCML4, SCOC, SDE2, SDHD, SEC24B, SEC61G, SELENOW, SENP6, SERPINB8, SERTAD1, SERTAD3, SESN1, SET, SIDT2, SIK3, SIRT2, SKIC2, SKIC3, SLC12A6, SLC12A9, SLC13A4, SLC25A1, SLC25A29, SLC25A46, SLC2A4RG, SLC35A1, SLC41A1, SLC66A2, SMAP1, SMARCB1, SMARCD3, SMPDL3A, SMYD3, SNAP47, SNAPC4, SNRPD3, SNX1, SNX19, SNX2, SNX3, SNX6, SNX8, SNX9, SOCS6, SP3, SPAG16, SPDYE3, SPDYE6, SPEG, SPOUT1, SPRYD7, SPTLC2, SPTSSA, SREK1IP1, SRP54, SRSF8, SSB, STK24, STX7, STXBP3, SUCLA2, SURF2, SURF4, SURF6, SYNJ2, SYT14, TAB2, TAF6, TANGO2, TARBP1, TBC1D17, TBCB, TC2N, TDRD3, TEAD3, TEAD4, TECPR2, TET2, TGIF1, TIFA, TIGAR, TIRAP, TJP1, TMEM168, TMEM203, TMEM250, TMEM9, TOR1A, TOR1B, TPD52L2, TPT1, TRAF3, TRAPPC13, TRIM13, TRIM23, TRIM39, TRMT2A, TRRAP, TRUB2, TSPYL1, TTC12, TTC13, U2AF1L4, UAP1L1, UBA2, UBAP1L, UBE2J1, UBE4A, UBL3, UBN2, UCKL1, UFD1, UFL1, UFSP1, UTP25, VAV2, VAV3, VOPP1, VPS11, VPS36, VPS37A, VPS4B, VRK1, VWA8, WASL, WBP4, WDR5, WDR7, XRCC3, YAP1, YEATS4, YTHDC2, YTHDF1, YY1, ZBTB12, ZC3H13, ZDHHC20, ZFYVE16, ZFYVE21, ZGPAT, ZKSCAN3, ZKSCAN8, ZMYM5, ZMYND19, ZNF112, ZNF124, ZNF132, ZNF134, ZNF146, ZNF17, ZNF281, ZNF292, ZNF3, ZNF302, ZNF304, ZNF383, ZNF407, ZNF420, ZNF425, ZNF444, ZNF460, ZNF506, ZNF516, ZNF529, ZNF566, ZNF580, ZNF585A, ZNF585B, ZNF639, ZNF654, ZNF669, ZNF670, ZNF71, ZNF74, ZNF76, ZNF770, ZNF780A, ZNF784, ZNF800, ZNF862, ZNHIT1, ZSCAN26

Column: ncomms15290-s16.xlsx-Supplementary_Data_15-Unnamed_1
Caption: Supplementary Data 15Sanger sequencing validation of somatic mutations detected by whole-genome sequencing in ESCC
Genes (44): AQP6, CDKN2A, COL6A3, CREBBP, CTC1, DHX15, EP300, F13A1, FBXW7, H3C2, KCNC3, KEAP1, KRAS, LPXN, LRP1B, LRRTM1, LRRTM4, MB21D2, MIER3, MMP25, MYH3, NFE2L2, NOTCH1, NRXN1, PC, PCDHA9, PCDHGA11, PCMTD1, PIK3CA, PKHD1L1, RBCK1, RBM33, RGS7, RRBP1, SMG1, SPOP, SRD5A3, TAS1R2, TDRD6, TFCP2L1, TGFBR2, TP53, TUT7, ZNF750

Column: ncomms15290-s8.xlsx-Supplementary_Data_7-Unnamed_6
Caption: Supplementary Data 7Genes in the focal deletion regions
Genes (87): ADNP2, ALPK2, ATP8B1, ATP9B, BCL2, BOD1L2, C18orf54, C18orf63, CBLN2, CCBE1, CCDC102B, CCDC68, CD226, CDH19, CDH20, CDH7, CNDP1, CNDP2, CPLX4, CTDP1, CYB5A, DCC, DIPK1C, DOK6, DSEL, DYNAP, FBXO15, FECH, GALR1, GRP, HMSD, HSBP1L1, KCNG2, KDSR, LMAN1, MALT1, MBD2, MBP, MC4R, NARS1, NEDD4L, NETO1, NFATC1, ONECUT2, PARD6G, PHLPP1, PIGN, PMAIP1, POLI, PTGR3, RAB27B, RAX, RBFA, RELCH, RNF152, RTTN, SALL3, SEC11C, SERPINB10, SERPINB11, SERPINB12, SERPINB13, SERPINB2, SERPINB3, SERPINB4, SERPINB5, SERPINB7, SERPINB8, SLC66A2, SMIM21, SOCS6, ST8SIA3, STARD6, TCF4, TIMM21, TMX3, TNFRSF11A, TSHZ1, TXNL1, TXNL4A, VPS4B, WDR7, ZCCHC2, ZNF236, ZNF407, ZNF516, ZNF532

Column: ncomms15290-s8.xlsx-Supplementary_Data_7-Unnamed_9; ncomms15290-s8.xlsx-Supplementary_Data_7-Unnamed_24
Caption: Supplementary Data 7Genes in the focal deletion regions
Genes (196): ADAM28, ADAM7, ADAMDEC1, ADRA1A, AGPAT5, ANGPT2, ARHGEF10, ASAH1, ATP6V1B2, BIN3, BLK, BMP1, BNIP3L, C8orf48, C8orf58, C8orf74, CCAR2, CCDC25, CDCA2, CHMP7, CHRNA2, CLDN23, CLN8, CLU, CNOT7, CSGALNACT1, CSMD1, CTSB, DCTN6, DEFA1, DEFA1B, DEFA3, DEFA4, DEFA5, DEFA6, DEFB1, DEFB103A, DEFB103B, DEFB104A, DEFB104B, DEFB105A, DEFB105B, DEFB106A, DEFB106B, DEFB107A, DEFB107B, DEFB109B, DEFB130A, DEFB134, DEFB135, DEFB136, DEFB4A, DEFB4B, DLC1, DLGAP2, DMTN, DOCK5, DOK2, DPYSL2, DUSP26, DUSP4, EBF2, EGR3, ELP3, ENTPD4, EPHX2, ERI1, ERICH1, ESCO2, EXTL3, FAM167A, FAM86B1, FAM86B2, FAM90A10, FAM90A14, FAM90A18, FAM90A19, FAM90A7, FAM90A8, FAM90A9, FBXO16, FBXO25, FDFT1, FGF17, FGF20, FGL1, FHIP2B, FZD3, GATA4, GFRA2, GNRH1, GSR, GTF2E2, HMBOX1, HR, INTS10, INTS9, KBTBD11, KCTD9, KIF13B, LEPROTL1, LGI3, LONRF1, LOXL2, LPL, LZTS1, MAK16, MBOAT4, MCPH1, MFHAS1, MICU3, MSR1, MSRA, MTMR7, MTMR9, MTUS1, MYOM2, NAT1, NAT2, NEFL, NEFM, NEIL2, NKX2-6, NKX3-1, NPM2, NRG1, NUDT18, NUGGC, OR4F21, PBK, PCM1, PDGFRL, PDLIM2, PEBP4, PHYHIP, PINX1, PIWIL2, PNMA2, PNOC, POFUT3, POLR3D, PPP1R3B, PPP2CB, PPP2R2A, PPP3CC, PRAG1, PRSS55, PSD3, PTK2B, PURG, R3HCC1, RBPMS, REEP4, RHOBTB2, RNF122, RP1L1, SARAF, SCARA3, SCARA5, SFTPC, SGCZ, SH2D4A, SLC18A1, SLC25A37, SLC35G5, SLC39A14, SLC7A2, SORBS3, SOX7, SPAG11A, SPAG11B, STC1, STMN4, TDRP, TEX15, TNFRSF10A, TNFRSF10B, TNFRSF10C, TNFRSF10D, TNKS, TRIM35, TRMT9B, TTI2, TUSC3, UBXN8, USP17L2, VPS37A, WRN, XKR5, XKR6, XPO7, ZDHHC2, ZNF395, ZNF596, ZNF705D, ZNF705G

Column: ncomms15290-s8.xlsx-Supplementary_Data_7-Unnamed_12
Caption: Supplementary Data 7Genes in the focal deletion regions
Genes (23): AKNAD1, AMY1A, AMY1B, AMY1C, AMY2A, AMY2B, CLCC1, COL11A1, EEIG2, FNDC7, GPSM2, HENMT1, NBPF4, NBPF6, NTNG1, OLFM3, PRMT6, PRPF38B, RNPC3, SLC25A24, STXBP3, VAV3, WDR47

Column: ncomms15290-s8.xlsx-Supplementary_Data_7-Unnamed_14
Caption: Supplementary Data 7Genes in the focal deletion regions
Genes (318): AASDHPPT, ABCG4, ACAD8, ACAT1, ACRV1, ADAMTS15, ADAMTS8, ALG9, ALKBH8, AMOTL1, ANGPTL5, ANKK1, ANKRD49, APLP2, APOA1, APOA4, APOA5, APOC3, ARCN1, ARHGAP20, ARHGAP32, ARHGAP42, ARHGEF12, ATM, ATP5MG, B3GAT1, BACE1, BARX2, BCL9L, BCO2, BIRC2, BIRC3, BKGD, BLID, BSX, BTG4, BUD13, C11orf52, C11orf65, C11orf71, C11orf87, C1QTNF5, C2CD2L, CADM1, CARD16, CARD18, CASP1, CASP12, CASP4, CASP5, CBL, CCDC15, CCDC82, CD3D, CD3E, CD3G, CDON, CENATAC, CEP126, CEP164, CEP295, CEP57, CFAP300, CFAP68, CHEK1, CHORDC1, CLDN25, CLMP, CNTN5, CRTAM, CRYAB, CTSC, CUL5, CWC15, CWF19L2, CXCR5, DCPS, DCUN1D5, DDI1, DDX10, DDX25, DDX6, DEUP1, DIXDC1, DLAT, DPAGT1, DRC12, DRD2, DSCAML1, DYNC2H1, EI24, ELMOD1, ENDOD1, ESAM, ETS1, EXPH5, FAM76B, FAT3, FDX1, FDXACB1, FEZ1, FLI1, FOXR1, FOXRED1, FUT4, FXYD2, FXYD6, FXYD6-FXYD2, FYRD1, FZD4, GLB1L2, GLB1L3, GPR83, GRAMD1B, GRIA4, GRIK4, GRM5, GUCY1A2, H2AX, HEPACAM, HEPHL1, HEPN1, HINFP, HMBS, HOATZ, HSPA8, HSPB2, HTR3A, HTR3B, HYLS1, HYOU1, IFT46, IGSF9B, IL10RA, IL18, IZUMO1R, JAM3, JAML, JHY, JRKL, KBTBD3, KCNJ1, KCNJ5, KDM4D, KDM4E, KIRREL3, KMT2A, LAYN, MAML2, MCAM, MED17, MFRP, MMP1, MMP10, MMP12, MMP13, MMP20, MMP27, MMP3, MMP7, MMP8, MPZL2, MPZL3, MRE11, MSANTD2, MSANTD4, MTMR2, MTNR1B, NAALAD2, NCAM1, NCAPD3, NECTIN1, NFRKB, NHERF4, NKAPD1, NLRX1, NNMT, NOX4, NPAT, NRGN, NTM, NXPE1, NXPE2, NXPE4, OAF, OPCML, OR10G4, OR10G7, OR10G8, OR10G9, OR10S1, OR4D5, OR6M1, OR6T1, OR6X1, OR8A1, OR8B12, OR8B2, OR8B3, OR8B4, OR8B8, OR8D1, OR8D2, OR8D4, OR8G1, OR8G5, PAFAH1B2, PANX1, PANX3, PATE1, PATE2, PATE3, PATE4, PCSK7, PDGFD, PGR, PHLDB1, PIH1D2, PIWIL4, PKNOX2, PLET1, POGLUT3, POU2AF1, POU2AF2, POU2AF3, POU2F3, PPP2R1B, PRDM10, PRSS23, PTS, PUS3, RAB38, RAB39A, RBM7, RDX, REXO2, RNF214, RNF26, ROBO3, ROBO4, RPS25, RPUSD4, SC5D, SCN2B, SCN3B, SCN4B, SDHD, SESN3, SIAE, SIDT2, SIK2, SIK3, SIRAL1, SLC35F2, SLC36A4, SLC37A2, SLC37A4, SLN, SMCO4, SNX19, SORL1, SPA17, SPATA19, SRPRA, SRSF8, ST14, ST3GAL4, STT3A, TAF1D, TAGLN, TBCEL, TECTA, TEX12, THY1, THYN1, TIMM8B, TIRAP, TLCD5, TMEM123, TMEM135, TMEM218, TMEM225, TMEM25, TMEM45B, TMPRSS13, TMPRSS4, TMPRSS5, TP53AIP1, TRAPPC4, TREH, TRIM29, TRIM49, TRIM49D2, TRIM64, TRIM64B, TRIM77, TRPC6, TTC12, TTC36, TYR, UBASH3B, UBE4A, UBTFL1, UPK2, USP2, USP28, VPS11, VPS26B, VSIG2, VSTM5, VWA5A, YAP1, ZBTB16, ZBTB44, ZC3H12C, ZNF202, ZPR1, ZW10

Column: ncomms15290-s8.xlsx-Supplementary_Data_7-Unnamed_16
Caption: Supplementary Data 7Genes in the focal deletion regions
Genes (12): C3orf38, CADM2, CGGBP1, CHMP2B, EPHA3, GBE1, HTR1F, POU1F1, ROBO1, ROBO2, VGLL3, ZNF654

Column: ncomms15290-s8.xlsx-Supplementary_Data_7-Unnamed_18
Caption: Supplementary Data 7Genes in the focal deletion regions
Genes (22): A1CF, ANK3, ASAH2B, BICC1, CABCOCO1, CCDC6, CDK1, CISD1, CSTF2T, DKK1, FAM13C, IPMK, MBL2, PCDH15, PHYHIPL, PRKG1, RHOBTB1, SLC16A9, TFAM, TMEM26, UBE2D1, ZWINT

Column: ncomms15290-s8.xlsx-Supplementary_Data_7-Unnamed_22
Caption: Supplementary Data 7Genes in the focal deletion regions
Genes (28): ADGRA3, BOD1L1, BST1, C1QTNF7, CC2D2A, CD38, CLRN2, CPEB2, DCAF16, FAM184B, FBXL5, FGFBP1, FGFBP2, GBA3, KCNIP4, LAP3, LCORL, LDB2, MED28, NCAPG, NKX3-2, PACRGL, PROM1, QDPR, RAB28, SLIT2, TAPT1, ZBED11

Column: ncomms15290-s8.xlsx-Supplementary_Data_7-Unnamed_23
Caption: Supplementary Data 7Genes in the focal deletion regions
Genes (276): AAMP, ABCA12, ABCB6, ABI2, ACADL, ACKR3, ACSL3, ADAM23, AGAP1, AGFG1, AGXT, ALPG, ALPI, ALPP, ALS2, ANKMY1, ANKZF1, ANO7, AP1S3, AQP12A, AQP12B, ARL4C, ARMC9, ARPC2, ASB1, ASB18, ASIC4, ATG16L1, ATG4B, ATG9A, ATIC, B3GNT7, BARD1, BCS1L, BMPR2, BOK, C2orf72, C2orf80, CAB39, CAPN10, CARF, CASP8, CATIP, CATSPERT, CCL20, CCNYL1, CD28, CDK15, CDK5R2, CFAP65, CHPF, CHRND, CHRNG, CMKLR2, CNOT9, CNPPD1, COL4A3, COL4A4, COL6A3, COPS7B, COPS8, COPS9, CPO, CPS1, CREB1, CRYBA2, CRYGA, CRYGB, CRYGC, CRYGD, CTDSP1, CTLA4, CUL3, CXCR1, CXCR2, CYP20A1, CYP27A1, D2HGDH, DAW1, DES, DGKD, DIS3L2, DNAJB2, DNER, DNPEP, DOCK10, DRC11, DTYMK, DUSP28, DYTN, ECEL1, EEF1B2, EFHD1, EIF4E2, EPHA4, ERBB4, ESPNL, FAM117B, FAM124B, FARP2, FARSB, FASTKD2, FBXO36, FEV, FLACC1, FN1, FZD5, FZD7, GAL3ST2, GBX2, GIGYF2, GLB1L, GMPPA, GPBAR1, GPC1, GPR35, GPR55, HDAC4, HDLBP, HES6, HJURP, HTR2B, ICA1L, ICOS, IDH1, IFT54, IGFBP2, IGFBP5, IHH, IKZF2, ILKAP, ING5, INHA, INO80D, INPP5D, IRS1, ITM2C, KANSL1L, KCNE4, KCNJ13, KIF1A, KLF7, KLHL30, LANCL1, LRRFIP1, MAB21L4, MAP2, MDH1B, METTL21A, MFF, MLPH, MOGAT1, MPP4, MREG, MRPL44, MTERF4, MYL1, NBEAL1, NDUFA10, NDUFS1, NEU2, NEU4, NGEF, NHEJ1, NMUR1, NOP58, NPPC, NRP2, NUCLEOLIN, NYAP2, OBSL1, OR6B2, OR6B3, OTOS, PARD3B, PASK, PAX3, PDCD1, PDE6D, PECR, PER2, PID1, PIKFYVE, PLCD4, PLEKHM3, PNKD, PPP1R7, PRKAG3, PRLH, PRR21, PRSS56, PSMD1, PTH2R, PTMA, PTPRN, RAB17, RAMP1, RAPH1, RBM44, RESP18, RETREG2, RHBDD1, RNF25, RNPEPL1, RPE, RPL37A, RUFY4, SAG, SCG2, SCLY, SERPINE2, SGPP2, SH3BP4, SLC11A1, SLC16A14, SLC19A3, SLC23A3, SLC4A3, SMARCAL1, SNED1, SNORC, SP100, SP110, SP140, SP140L, SPAG16, SPATA3, SPEG, SPHKAP, SPP2, STK11IP, STK16, STK25, STK36, STRADB, SUMO1, TEX44, THAP4, TIGD1, TM4SF20, TMBIM1, TMEM169, TMEM198, TMEM237, TNP1, TNS1, TRAK2, TRIP12, TRPM8, TTLL4, TUBA4A, TUBA4B, TWIST2, UBE2F, UGT1A1, UGT1A10, UGT1A3, UGT1A4, UGT1A5, UGT1A6, UGT1A7, UGT1A8, UGT1A9, UNC80, USP37, USP40, VIL1, VWC2L, WDFY1, WDR12, WNT10A, WNT6, XRCC5, ZDBF2, ZFAND2B, ZNF142

Column: ncomms15290-s8.xlsx-Supplementary_Data_7-Unnamed_25
Caption: Supplementary Data 7Genes in the focal deletion regions
Genes (275): AASS, ABCB8, ABCF2, ACTR3B, ACTR3C, ADCK2, AGAP3, AGBL3, AGK, AHCYL2, AKR1B1, AKR1B10, AKR1B15, AKR1D1, ANKRD7, ARF5, ARHGEF35, ARHGEF5, ASB10, ASB15, ASIC3, ASZ1, ATG9B, ATP6V0A4, ATP6V0E2, ATP6V1F, BPGM, BRAF, C7orf33, CADPS2, CALD1, CALU, CAPZA2, CASP2, CAV1, CAV2, CCDC136, CDK5, CEP41, CFTR, CHCHD3, CHPF2, CHRM2, CLCN1, CLEC2L, CLEC5A, CNOT4, CNPY1, CNTNAP2, COPG2, CPA1, CPA2, CPA4, CPA5, CPED1, CREB3L2, CRYGN, CTAGE15, CTAGE4, CTAGE6, CTTNBP2, CUL1, CYREN, DENND11, DENND2A, DGKI, DNAJB6, DOCK4, DPP6, DYNC2I1, EN2, EPHA1, EPHB6, ESYT2, EXOC4, EZH2, FAM131B, FAM180A, FAM3C, FASTK, FEZF1, FLNC, FOXP2, FSCN3, GALNT11, GALNTL5, GARIN1A, GARIN1B, GBX1, GCC1, GIMAP1, GIMAP1-GIMAP5, GIMAP2, GIMAP4, GIMAP5, GIMAP6, GIMAP7, GIMAP8, GPR37, GPR85, GRM8, GSTK1, HILPDA, HIPK2, HTR5A, HYAL4, IFRD1, IFT56, IMMP2L, IMPDH1, ING3, INSIG1, IQUB, IRF5, KCND2, KCNH2, KCP, KDM7A, KEL, KIAA1549, KLF14, KLHDC10, KLRG2, KMT2C, KRABD3, LEP, LMBR1, LMOD2, LOC728743, LRGUK, LRRC4, LRRC61, LRRN3, LSMEM1, LUC7L2, MDFIC, MEST, MET, METTL2B, MGAM, MKLN1, MKRN1, MNX1, MRPS33, MTPN, NAA38, NCAPG2, NDUFA5, NDUFB2, NOBOX, NOM1, NOS3, NRF1, NUB1, NUP205, OPN1SW, OR2A1, OR2A12, OR2A14, OR2A2, OR2A25, OR2A42, OR2A5, OR2A7, OR2F1, OR2F2, OR6B1, OR6V1, OR9A2, OR9A4, PARP12, PAX4, PAXIP1, PDIA4, PIP, PLXNA4, PODXL, POT1, PPP1R3A, PRKAG2, PRRT4, PRSS1, PRSS2, PRSS37, PRSS58, PTN, PTPRN2, PTPRZ1, RAB19, RARRES2, RBM28, RBM33, REPIN1, RHEB, RNF133, RNF148, RNF32, SAMTOR, SHH, SLC13A1, SLC13A4, SLC35B4, SLC37A3, SLC4A2, SMARCD3, SMO, SND1, SOFU1, SPAM1, SSBP1, SSMEM1, ST7, STMP1, STRA8, STRIP2, SVOPL, TAS2R16, TAS2R3, TAS2R38, TAS2R39, TAS2R4, TAS2R40, TAS2R41, TAS2R5, TAS2R60, TBXAS1, TCAF1, TCAF2, TES, TFEC, TMEM139, TMEM140, TMEM168, TMEM176A, TMEM176B, TMEM209, TMEM213, TMEM229A, TMUB1, TNPO3, TPK1, TRIM24, TRPV5, TRPV6, TSGA13, TSPAN12, TSPAN33, UBE2H, UBE3C, UBN2, VIPR2, WASL, WDR86, WDR91, WEE2, WNT16, WNT2, XRCC2, ZC3HAV1, ZC3HAV1L, ZC3HC1, ZNF212, ZNF277, ZNF282, ZNF398, ZNF425, ZNF467, ZNF746, ZNF775, ZNF777, ZNF783, ZNF786, ZNF800, ZNF862, ZYX

Column: ncomms15290-s8.xlsx-Supplementary_Data_7-Unnamed_26
Caption: Supplementary Data 7Genes in the focal deletion regions
Genes (797): A1BG, ACP4, ACP7, ACTMAP, ACTN4, ADM5, AKT1S1, AKT2, ALDH16A1, ALKBH6, ANKRD27, AP2A1, AP2S1, APLP1, APOC1, APOC2, APOC4, APOE, ARHGAP33, ARHGAP35, ARHGEF1, ASPDH, ATF5, ATP1A3, ATP4A, AURKC, AXL, B3GNT8, B9D2, BAX, BBC3, BCAM, BCAT2, BCKDHA, BCL2L12, BCL3, BICRA, BLOC1S3, BLVRB, BRSK1, BSPH1, C19orf12, C19orf18, C19orf33, C19orf47, C19orf73, C19orf81, C5AR1, C5AR2, CA11, CABP5, CACNG6, CACNG7, CACNG8, CADM4, CALM3, CAPN12, CAPNS1, CARD8, CATSPERG, CBLC, CCDC106, CCDC61, CCDC8, CCDC9, CCDC97, CCNE1, CCNP, CD177, CD22, CD33, CD37, CD79A, CDC42EP5, CEACAM1, CEACAM16, CEACAM18, CEACAM19, CEACAM20, CEACAM21, CEACAM3, CEACAM4, CEACAM5, CEACAM6, CEACAM7, CEACAM8, CEBPA, CEBPG, CEP89, CGB1, CGB2, CGB5, CGB7, CGB8, CHMP2A, CHST8, CIC, CKM, CLASRP, CLC, CLDND2, CLEC11A, CLIP3, CLPTM1, CNFN, CNOT3, COQ8B, COX6B1, COX6B2, COX7A1, CPT1C, CRX, CTU1, CXCL17, CYP2A13, CYP2A6, CYP2A7, CYP2B6, CYP2F1, CYP2S1, CYTH2, DACT3, DBP, DEDD2, DHDH, DHX34, DKKL1, DLL3, DMAC2, DMKN, DMPK, DMRTC2, DMWD, DNAAF3, DPF1, DPRX, DPY19L3, DUXA, DYRK1B, ECH1, EGLN2, EHD2, EID2, EID2B, EIF3K, ELSPBP1, EMC10, EML2, EMP3, EPN1, EPS8L1, ERCC1, ERCC2, ERF, ERICH4, ERVV-1, ERVV-2, ETFB, ETHE1, ETV2, EXOC3L2, EXOSC5, FAAP24, FAM187B, FBL, FBXO17, FBXO27, FBXO46, FCAR, FCGBP, FCGRT, FFAR1, FFAR2, FFAR3, FGF21, FIZ1, FKRP, FLT3LG, FOSB, FOXA3, FPR1, FPR2, FPR3, FTL, FUT1, FUT2, FUZ, FXYD1, FXYD3, FXYD5, FXYD7, GALP, GAPDHS, GARIN5A, GARIN5B, GARRE1, GEMIN7, GGN, GIPR, GMFG, GNG8, GP6, GPATCH1, GPI, GPR32, GPR4, GRAMD1A, GRIK5, GRIN2D, GRWD1, GSK3A, GYS1, HAMP, HAS1, HAUS5, HCST, HIF3A, HIPK4, HNRNPL, HNRNPUL1, HPN, HRC, HSD17B14, HSPB6, HSPBP1, IFNL1, IFNL2, IFNL3, IGFL1, IGFL2, IGFL3, IGFL4, IGFLR1, IGLON5, IGSF23, IL11, IL4I1, INAFM1, IRF2BP1, IRF3, IRGC, IRGQ, ISOC2, ITPKC, IZUMO1, IZUMO2, JOSD2, KASH5, KCNA7, KCNC3, KCNJ14, KCNK6, KCNN4, KCTD15, KDELR1, KIR2DL1, KIR2DL3, KIR2DL4, KIR2DS4, KIR3DL1, KIR3DL2, KIR3DL3, KIRREL2, KLC3, KLK1, KLK10, KLK11, KLK12, KLK13, KLK14, KLK15, KLK2, KLK3, KLK4, KLK5, KLK6, KLK7, KLK8, KLK9, KMT5C, KPTN, KRTDAP, LAIR1, LAIR2, LENG1, LENG8, LENG9, LEUTX, LGALS13, LGALS14, LGALS16, LGALS4, LGALS7, LGALS7B, LGI4, LHB, LIG1, LILRA1, LILRA2, LILRA3, LILRA4, LILRA5, LILRA6, LILRB1, LILRB2, LILRB3, LILRB4, LILRB5, LIM2, LIN37, LIN7B, LIPE, LMTK3, LRFN1, LRFN3, LRP3, LRRC4B, LSM14A, LSR, LTBP4, LYPD3, LYPD4, LYPD5, MAG, MAMSTR, MAP3K10, MAP4K1, MARK4, MBOAT7, MED25, MED29, MEGF8, MEIS3, MIA, MRPS12, MYADM, MYBPC2, MYH14, MYPOP, MZF1, NANOS2, NAPA, NAPSA, NAT14, NCCRP1, NCR1, NDUFA3, NECTIN2, NFKBIB, NFKBID, NKG7, NKPD1, NLRP11, NLRP12, NLRP13, NLRP2, NLRP4, NLRP5, NLRP7, NLRP8, NLRP9, NOP53, NOSIP, NOVA2, NPAS1, NPHS1, NR1H2, NTF4, NTN5, NUCB1, NUDT19, NUMBL, NUP62, ODAD1, OPA3, OSCAR, PAF1, PAFAH1B3, PAK4, PDCD2L, PDCD5, PEG3, PEPD, PGLYRP1, PHLDB3, PIH1D1, PLA2G4C, PLAUR, PLD3, PLEKHA4, PLEKHF1, PLEKHG2, PNKP, PNMA8A, PNMA8B, POLD1, POLR1G, POLR2I, POP4, POU2F2, PPFIA3, PPM1N, PPP1R12C, PPP1R13L, PPP1R14A, PPP1R15A, PPP1R37, PPP2R1A, PPP5C, PPP6R1, PRKCG, PRKD2, PRMT1, PRODH2, PROSER3, PRPF31, PRR12, PRR19, PRRG2, PRX, PSENEN, PSG1, PSG11, PSG2, PSG3, PSG4, PSG5, PSG6, PSG7, PSG8, PSG9, PSMC4, PSMD8, PTGIR, PTH2, PTOV1, PTPRH, PVR, QPCTL, RAB4B, RABAC1, RASGRP4, RASIP1, RBM42, RCN3, RDH13, RELB, RFPL4A, RGS9BP, RHPN2, RINL, RPL13A, RPL18, RPL28, RPS11, RPS16, RPS19, RPS5, RPS9, RPSA2, RRAS, RSPH6A, RTN2, RUVBL2, RYR1, SACK1E, SAE1, SAMD4B, SARS2, SBK2, SBK3, SBSN, SCAF1, SCGB2B2, SCN1B, SDHAF1, SELENOV, SELENOW, SERTAD1, SERTAD3, SHANK1, SHISA7, SHKBP1, SIGLEC10, SIGLEC11, SIGLEC12, SIGLEC14, SIGLEC16, SIGLEC5, SIGLEC6, SIGLEC7, SIGLEC8, SIGLEC9, SIGLECL1, SIPA1L3, SIRT2, SIX5, SLC17A7, SLC1A5, SLC27A5, SLC6A16, SLC7A10, SLC7A9, SLC8A2, SMG9, SNRNP70, SNRPA, SNRPD2, SPACA4, SPACA6, SPHK2, SPIB, SPINT2, SPRED3, SPTBN4, SRRM5, SSC5D, STRN4, SULT2A1, SULT2B1, SUPT5H, SYCN, SYMPK, SYNE4, SYNGR4, SYT3, SYT5, TARM1, TBC1D17, TBCB, TDRD12, TEAD2, TEX101, TFPT, TGFB1, THAP8, TIMM50, TMC4, TMEM143, TMEM145, TMEM147, TMEM150B, TMEM160, TMEM190, TMEM238, TMEM86B, TMEM91, TNNI3, TNNT1, TOMM40, TPRX1, TRAPPC6A, TRIM28, TRPM4, TSEN34, TSHZ3, TSKS, TSLIG3C, TTC9B, TTYH1, TULP2, TYROBP, U2AF1L4, U2AF2, UBA2, UBE2M, UBE2S, UPK1A, UQCRFS1, URI1, USF2, USP29, VASP, VN1R1, VN1R2, VN1R4, VRK3, VSIG10L, VSTM1, VSTM2B, WDR62, WDR87, WDR88, WTIP, XRCC1, YIF1B, ZBTB32, ZBTB45, ZC3H4, ZFP14, ZFP28, ZFP30, ZFP36, ZFP82, ZIK1, ZIM2, ZIM3, ZNF100, ZNF112, ZNF114, ZNF132, ZNF134, ZNF135, ZNF146, ZNF154, ZNF155, ZNF160, ZNF17, ZNF175, ZNF180, ZNF181, ZNF208, ZNF211, ZNF221, ZNF222, ZNF223, ZNF224, ZNF225, ZNF226, ZNF227, ZNF229, ZNF230, ZNF233, ZNF234, ZNF235, ZNF253, ZNF254, ZNF256, ZNF257, ZNF260, ZNF264, ZNF274, ZNF28, ZNF283, ZNF284, ZNF285, ZNF296, ZNF30, ZNF302, ZNF304, ZNF320, ZNF324, ZNF324B, ZNF329, ZNF331, ZNF345, ZNF347, ZNF350, ZNF382, ZNF383, ZNF404, ZNF415, ZNF416, ZNF417, ZNF418, ZNF419, ZNF420, ZNF428, ZNF429, ZNF43, ZNF430, ZNF431, ZNF432, ZNF444, ZNF446, ZNF45, ZNF460, ZNF461, ZNF468, ZNF470, ZNF471, ZNF473, ZNF480, ZNF486, ZNF492, ZNF493, ZNF497, ZNF506, ZNF507, ZNF524, ZNF525, ZNF526, ZNF527, ZNF528, ZNF529, ZNF530, ZNF534, ZNF536, ZNF540, ZNF541, ZNF543, ZNF544, ZNF546, ZNF547, ZNF548, ZNF549, ZNF550, ZNF551, ZNF552, ZNF565, ZNF566, ZNF567, ZNF568, ZNF569, ZNF570, ZNF571, ZNF573, ZNF574, ZNF575, ZNF576, ZNF577, ZNF578, ZNF579, ZNF580, ZNF581, ZNF582, ZNF583, ZNF584, ZNF585A, ZNF585B, ZNF586, ZNF587, ZNF587B, ZNF599, ZNF600, ZNF606, ZNF607, ZNF610, ZNF611, ZNF613, ZNF614, ZNF615, ZNF616, ZNF626, ZNF628, ZNF649, ZNF665, ZNF667, ZNF671, ZNF675, ZNF676, ZNF677, ZNF681, ZNF682, ZNF701, ZNF708, ZNF71, ZNF714, ZNF724, ZNF726, ZNF729, ZNF737, ZNF738, ZNF749, ZNF761, ZNF765, ZNF766, ZNF772, ZNF773, ZNF776, ZNF780A, ZNF780B, ZNF784, ZNF787, ZNF790, ZNF792, ZNF793, ZNF8, ZNF805, ZNF808, ZNF813, ZNF814, ZNF816, ZNF816-ZNF321P, ZNF829, ZNF83, ZNF835, ZNF836, ZNF837, ZNF841, ZNF845, ZNF85, ZNF850, ZNF865, ZNF875, ZNF880, ZNF90, ZNF91, ZNF93, ZNF98, ZNF99, ZSCAN1, ZSCAN18, ZSCAN22, ZSCAN4, ZSCAN5A, ZSCAN5B
